Gene lists read by software from the paper's tables and supplementary files (Rummagene). Names were converted to human gene symbols, whatever the organism studied; row order is not kept.

Genes (2153): RASSF8 NBL1 RAP2B HNRNPA1 STRN CNTROB PLCB2 ZMYND8 GADD45B MAP3K10 FGFR1 MED1 MAFB NRBP1 ROCK2 WNK1 IARS2 KLHL2 MARF1 EIF4EBP2 ACTN4 ARHGEF10 MFAP4 CLIP4 FN1 NONO ZNF281 PFKP LRP6 PPP1R26 GPRASP1 SYMPK BDP1 CSK NPIPA1 TRIM28 BCL9L ZSCAN29 LRP1 KDM4B CEP131 TRAM2 MSI2 TPP2 PHACTR2 KIF3C CAMSAP2 ANKRD6 KMT2B LUC7L2 FXYD6 SCARB2 SMTN ADCY9 LAMC1 BAP1 EXT1 JADE1 HDGF CMKLR1 ARRDC2 TATDN2 MSRB3 GSK3B VIM ASXL1 PRPF38B GOLGA2 RPL3 PPP1R15B DPYSL3 SPTBN1 ACO1 MECP2 KMT2E EGLN2 AATF TGFBR1 SMG6 IQGAP1 SCRN1 UNC45A ZBTB7A SNX25 FCHSD2 REST TBC1D25 AFAP1 DUSP5 BRWD3 SLC12A6 RCSD1 PABPC4 CIC PHC2 TSPYL1 RASAL2 SOCS3 PPP1R18 KTN1 ZNF24 MAST4 DZIP1 SSH2 LIMCH1 TBC1D9B NOTCH2 PDGFA UBN2 MAP3K11 ASH1L NRP2 PRKACA PNISR CABIN1 CANX BIRC6 TBKBP1 SRRT FNDC3A IER5 EIF4H YLPM1 ARFGAP2 DDRGK1 KLC1 MYO1D SAMD8 MAVS BGN RNASEH1 WBP11 CNN2 GIGYF2 WASF2 ARHGEF26 ITGA6 EPB41L3 CDH11 ARGLU1 INCENP MAFG GATAD2B KCTD10 WBP1L HSPA1B PHLDB1 PIP5K1C ZNF333 B4GALT5 LZTS2 OBSCN FBXO34 C3 SLC25A23 POLRMT GRAMD1A CRISPLD2 EXTL3 HNRNPUL2 PMEPA1 ATP2B4 DOCK6 MYO1B TOB2 CX3CL1 FURIN NRP1 IGFBP2 RCC2 USP38 VPS13D PAF1 SMOC2 NHLRC2 MTOR TTC3 IRAK3 STARD9 SECISBP2L JUN PCDH10 FAM234A BCL2L1 CYLD STK11 EEIG1 TCF20 IRAG1 KIAA1614 MTMR10 COL13A1 TGM2 NDEL1 DNAJB6 PLXNA3 IGSF9B OPA1 PDE3A CROCC PURA CTSD AOX1 AKAP6 TMEM119 ARHGAP30 ITGA11 KLF4 ALS2 EMC10 SVIL IPO5 CBX6 SCUBE3 ZFX TTL CREBBP EML1 SERPINE1 GIT1 STAG2 ALDOA LTBP4 PTPRM SRRM2 SMC1A DCAF7 ATP11C ARNT POLG YWHAG TUT4 RARS2 SOX5 RSF1 TNFRSF10B IPO8 DYNC2I1 PARM1 RIC8A MAN2B2 LPGAT1 SNRNP70 SNRNP200 PTPN13 GOLGA4 ITGA9 ADCY5 ZNF316 EMILIN2 TTC19 KIDINS220 NKD1 C4A ARRDC4 ADAM9 MMRN2 RNPEPL1 PGK1 MIDEAS ATRNL1 MXRA8 RNF213 SLC12A2 HOMER3 NEURL1B CLN8 DGKH NADK STK35 SLC25A25 TUBB4B FLNC KANSL1 TINAGL1 RNH1 PPRC1 JDP2 JAG1 PIP4K2B PPM1A AP2B1 EDEM3 PAPOLA DMTN BAZ1A WDR6 PHRF1 EDC4 NFE2L1 SIN3A FRYL SPAG9 CEP104 EIF3C PCDHGB7 VASH1 ADGRL3 PKM RAI1 USP47 BRD2 NKTR MRC2 C1S TSC22D2 LARS1 PPP1R13L HECA SF1 EIF3J CACNA1H ZCCHC14 MYH14 GRK5 MEF2D ANKZF1 SERINC5 ARID5A CTTN NFIC WRNIP1 PHF2 GRIPAP1 PLEKHG2 SSH1 ZFC3H1 ZHX3 VASN NOS1AP MXD1 HDAC5 INO80 ARID5B RNF10 UBE2Q1 NEURL4 ANKHD1-EIF4EBP3 SIRAL2 PLPPR2 USP25 PPP2R5C COQ8B EHMT1 MIER1 C1orf21 TBC1D1 ALDH1A3 ZNF704 PNRC1 DOCK5 LRIG1 TBC1D14 TAF4 DYNC1H1 AZIN1 BRD10 DIP2B APOLD1 GTF2I JUNB EML3 C2CD5 TGFBR3 CNST ZNRF3 POLR3D ADGRA2 TOR1AIP2 SRF MAST3 NIPBL DVL3 PTGIS FAT4 COL27A1 PPFIA1 ZNF623 DNAJC5 PCGF3 GOLGB1 ZCCHC24 SCD CSAD CHD6 BMPR2 ZMYM4 PLEKHG3 RBM5 FAM114A1 GFM1 IGF1R IWS1 HEYL MEDAG CDYL GPD1L ADH1B APLP2 ITPKB TAF7 SMG1 C1orf115 VPS53 HIP1 CLMP DOP1A UBE2H DENND5A CPE HTR1B RTF1 ZSWIM4 SLC12A4 CRIM1 ERCC6 P3H1 SREK1 PRRX2 GNA11 DDX46 AGRN FOXP1 ARHGAP21 CBX4 CAMK2D ARHGEF10L SHC4 MAT2A SACS EVC DNAJC10 FBXO21 MTSS2 BRWD1 AGO2 PER2 GOLGA1 APEH MFHAS1 ADAMTS8 SEC24C COL14A1 CEMIP2 ADAMTS1 EGFR ELK4 EPAS1 KCTD3 KAT6A TNIK CLIP2 BRD7 POLDIP3 SUDS3 CAPN15 FNDC3B TRIM26 KDM3A VPS4A BET1L ARFGEF2 ZC3H18 IGFBP5 MAFK FAM53C EP300 CD163 NOTCH1 ITPR2 SF3B3 UTRN CCDC9 SDR39U1 TAF3 BICD2 CYB5R3 MYO18B AKAP1 LMOD1 MYBBP1A HIP1R WDR26 EHD2 AP2M1 BICC1 LIF SETD1A APPL1 RAPGEF6 RILPL1 MYH10 MAPK8IP3 RND3 SLC35E2B EZR MAP3K5 CSDE1 TBC1D9 POLR2A HLA-B USP48 NIN PYGB MEOX2 HSP90AB1 TARBP1 TTN COL6A3 UBP1 PPIG ABLIM3 PKD2 TNC KIF21B PANK2 NCS1 LMCD1 ABCC1 LYST DMPK RGP1 ABCA8 AACS GDF7 PDZRN3 GNPTG LARP1 DNAJC11 HDLBP UBR4 URB1 SFRP4 PRRC2A ABR PPM1G RBFOX2 NUMA1 NR4A3 SYNJ2 DDX27 MAP1S SULF1 SPARC SFT2D2 SSRP1 NDST2 IDS SEMA5A C14orf132 C7 PATJ GNB1 TPR CDS2 SETD2 CC2D1A NR4A1 MAST2 SLC38A10 AXL CWC25 COMP PLXNA2 ITGA1 LTO1 ELN FASN WDR81 COL4A2 GOLGA3 ACAN DZIP1L ZBTB20 NUDT4 TNK2 NCOA3 ZBTB40 IRS1 DIDO1 PDZD8 SERTAD2 LRBA PLXDC2 INPPL1 NGRN EIF4G3 IRF2BPL TGFBI MIB1 MAN2C1 ST6GAL1 GASK1B TPD52L2 IGFBP4 PPP4R3A DRC4 FBH1 INVS ZEB1 BMS1 NR2F2 MYOCD KLHL36 ZNF740 DHX8 NDRG1 LDLRAD4 NDST1 TRIM22 CLASRP USP31 TBX2 DHX38 DENND2B JADE2 CSTF2T NOMO1 PAWR PHF20 SAFB STAU1 WWP2 CLU KIF1C FOS TADA2B FAT1 MACF1 CNOT12 STAG1 POGK BBX MPRIP LAMB1 AP5B1 KAT7 AKAP9 NDUFB9 CSRNP1 MYOF AEN DLC1 PPFIBP1 NFKB1 NPR1 NALCN SIPA1L3 ZNF460 ZBTB17 TEDC1 ZEB2 BAZ2B ATXN7L3B SUSD6 CGNL1 ANKH FRMD4A EPB41L2 PLCB3 SBF1 OCRL SLC39A7 KIF13A TPM4 NSD3 HSPA4 STRADB NUP205 SMARCA2 SKIC2 PPP1R12B ZC3H13 CHD7 BACE1 PPP1R3B ZMAT3 PODN USP22 ZRANB1 SKIC3 RUSC2 CCDC3 WDR33 SCARA3 CEP170 AMOTL2 GAS6 SLTM DACT3 ENAH OGFR DES ZKSCAN1 KANSL3 SFSWAP PRKAR1A RPL28 DCTN4 ITPRIP MICAL3 KAT6B EXT2 ZNF148 CKAP5 MLLT1 CARNS1 PPP1R9B MAPKBP1 ZNF395 PPARD CHD8 KLHL21 CDC50B ENO1 TULP4 USP24 CSPP1 PLBD2 ARHGAP24 DMXL1 SPTAN1 CCNY EHBP1 ADNP GAB2 RTL6 AMOTL1 MSL1 ZZEF1 HEG1 CNOT6L MAP1A CBL RETREG2 MYC PCNX3 HNRNPM CSNK1D UPF2 WHAMM MEPCE H6PD PRDM6 SIPA1L1 COL1A2 GNAQ ATP8B1 VPS54 NBPF8 TACC2 TRPS1 PTEN NOP56 EIF2AK4 IRF1 PANX1 LIMK2 ACTN1 AFDN CAB39 VCL LAMA5 HCFC1 ESF1 FBXL19 MCAM PCSK7 ACIN1 SPART MKRN1 RALBP1 ALS2CL DENND2A ELL2 PCYT1A CDK11B SUPT5H ACTG1 KDM5B NFATC2IP HLA-E MAP1B SKI SLK UBTF CYBRD1 MACROH2A1 PCDHB9 CLIP1 CD99L2 CASC3 COPA SBNO2 ZNF721 MVB12B PAK2 AARS1 JUND TARDBP UBQLN2 INF2 DICER1 ERF ZNF225 MYH9 XRCC6 TGFB3 SGPL1 HADHA PSMD2 SEC31A ADGRL2 HTRA1 PALLD LENG8 MEGF6 GTPBP4 ILF3 SAFB2 COL18A1 VPS39 FBXO32 TTF2 KLHL18 SURF6 HK2 LAMA2 ITGBL1 NUP153 MRFAP1 UBR2 CBX7 FBLN1 PER3 MAP3K3 CLEC16A CDK18 PACS2 HEXIM1 ATP9A GATA6 GSE1 BCL6 POFUT1 KANK2 GIGYF1 SF3B1 ANXA11 FZD4 GPATCH8 CCDC9B SORT1 ENG KMT2A DNAJC13 CRTAP IPO7 WWC3 GOLIM4 SCAF11 SOBP CDC42BPA ZFYVE26 DOCK1 NOP14 PXDC1 AHNAK2 SYNPO ADAMTS9 FBXO16 GTF3C1 PPP1R12A RBM33 AHNAK POLR3E ADAM10 SPSB1 SPTLC2 CAMSAP1 BRPF3 RBMS1 DBN1 LUC7L3 RIC1 CHPF CNOT3 MSN LPAR1 ID4 SRPX2 HMOX1 JCAD CDK5RAP2 CDC42BPB BRD3 C1RL GPATCH2L PRKCSH DLG1 NAV1 XPC PRPF19 HNRNPAB FLOT2 SPEG LOXL1 ATN1 ELOA MARVELD1 TPM3 STAMBP MPHOSPH8 DACT1 ADAMTSL3 SORL1 NUP50 PCDH1 LTBP3 AGAP3 PIP4P1 HEBP2 KIF7 GPATCH4 PRICKLE2 PRR14L MBTPS1 IPO4 DHRS3 DDX23 ALKBH5 EHBP1L1 UTP14C KATNAL1 PITPNA PLOD1 BCLAF1 FLOT1 MATR3 ACACA MDM2 SNX1 KLC2 GALNT15 CDC37 RLIM LRRFIP1 RHOBTB3 CCND1 SLCO2B1 ARHGEF25 AEBP1 TNS2 PEG3 CTBP1 PRKAR2A TIMP2 SRPRA MTURN NF2 HMOX2 KMT2C IL17RA AKAP12 GAK CEP250 USP32 CNNM2 FAM168A CHD3 JAK1 PLVAP DYNC2H1 BRD9 RNF152 USP7 P4HB KIF5B NID1 SCAF1 INPP5D RAB11FIP3 HERC2 SNTB1 GUCY1A1 CNP SYNE1 VARS1 MTHFR DHX9 BAG1 UBE3C STAT5B GLE1 MICALL1 RBM27 ITPR1 CSPG4 CTSB LAMA4 PRPF3 SNX30 FOXN3 PDE4DIP SFRP2 TOM1L2 SMAD7 POLR3H ZNF605 GLG1 USP42 ITGA8 CRTC3 TRIM35 AHCYL1 PHIP CLSTN1 ANO1 THBS1 CCDC102A IFT54 CAMK2G IFT140 PALM PTPN14 TRIM8 ATF3 NCOA4 SH3PXD2B CTBP2 CNOT1 SUPT6H FBLN2 EIF3B PRKDC TOMM40 SPIRE1 LDB3 MAP3K6 ARCN1 FAM53B CTNNB1 SRSF1 NUAK1 GAS1 XYLT1 SLC23A2 OGA C1QTNF1 THBS3 CHGB FBXW2 TUFM STK40 PSME4 ETS1 PDLIM7 PGPEP1 TTC17 FBN1 SUGT1 EVI5L HSPG2 CENPB PANK3 CREBL2 DDX24 AGO1 CCDC80 MYO6 AKAP11 ANO6 TRRAP NRDC PAN3 CAPRIN1 NEK9 MED13 PHLDA3 TMOD2 STRN4 ADAR ZNF317 ALDH3A2 ZNF407 MTHFD1 SRSF4 ZBTB16 MBD1 ARAP1 GTF2F1 IGSF8 NACC1 ZNF783 SDHC SART3 NUDT3 CALD1 KLHDC2 KDM7A GSPT1 ZYX NFIB PLIN3 ITSN2 TCP1 MYO1E RAPGEF2 SF3B2 SH3BP2 ZER1 ARHGEF1 GPR107 AKAP13 HIPK1 DSP SNX33 DST OGDH MICAL1 CREB3L2 SATB1 CUL4A KDM2A PLCB4 ABL1 KDM5C CDC42EP1 PHF12 HELZ MAN1A2 SKP1 GRWD1 DDX54 MAPKAP1 TFE3 NUCB1 AFAP1L1 SH3GLB1 EXOSC3 EIF5B NAA15 PALM2AKAP2 SOCS6 POMGNT1 GPI CERCAM IFNAR2 UGGT1 UNC5B ITPK1 LATS2 L3MBTL2 ATP10A TOR1AIP1 AKAP8 GID8 KDM5A TUG1 CEP350 TRIP12 PCIF1 ATP8B2 MYO1F ZFP36 LHFPL6 ITGB5 RIN3 RAI14 COL5A1 FUBP1 NSD2 TUT7 SGSM2 TBC1D10B AKAP17A SPRED1 ANKS1A NT5DC3 FAM193A RASA1 KLF9 RBM6 SNCA HNRNPUL1 TUSC1 TCF7L1 CPNE2 SCARA5 CCAR2 CDC42EP4 SBF2 RRP9 KALRN PRPF8 AGPAT3 GFOD1 UNC13A SLC6A8 LMNA MYH11 INTS1 LIFR GNPTAB NIBAN2 SCRIB USP5 DNAH1 KRIT1 MLEC EPB41L1 DAPK1 GSDMD SEC63 AFF4 CENATAC IRF8 NOM1 ANKRD42 TACC1 ATP2B1 PHC3 THEMIS2 CTSZ HIRA CCDC93 TXNDC5 INPP4A CSNK1E STK4 EFNB2 TRIM56 APC REPIN1 RIC8B DMD TNKS VCAN SCAF4 ARHGAP26 LIMS2 OTUD7B RBM25 RASSF3 DDX51 FNBP1 STAT3 TANC1 NFAT5 RBM39 RPS6KA2 THY1 ADCY6 OTUD1 PTPRF AFF1 KIF3B EHD1 ZMIZ1 DDI2 SREBF2 CCDC50 CCDC85B USP34 SDC2 MARK4 PPM1F EPHB4 EMP1 ARHGAP10 CHSY1 GGNBP2 RAB11FIP2 MED29 TTBK2 PLXNA1 ANTXR2 PDXDC1 SLC2A4RG MICAL2 PCNX1 SCARF2 SYNPO2 NUDT16 BCR TNIP1 TMX4 LYVE1 SMURF1 RASA3 DNAJC3 MCL1 STIM1 GTPBP3 ADAM19 SHC1 RNF20 WTIP PSD3 VPS13C OPTN ATP10D FBXO42 UBR5 ZNF212 CAPN2 SEMA3G ACO2 PTPRG OTUD4 NOP53 NTRK2 PTPN1 ZFAND3 HYOU1 FAM120A CD44 VPS13A PARVA ASAP2 TAP2 MGAT1 F13A1 PDP1 NFATC1 TAOK1 FOXK1 GCN1 LBH FNIP2 ARHGEF9 CACUL1 P3H3 ERBB2 METRNL PXN KANK1 PACS1 RBM19 GPC1 AR MAP2K1 ZDBF2 CREBZF RBM15B RCOR1 B3GALNT2 CIZ1 IGF2 TMEM127 TNFSF14 MMP2 MLXIP CPXM2 GNAO1 PPP1R16B ZBTB4 CDR2 EIF4B ETFDH PTPRS SIK3 SON ACLY WSB1 BIVM-ERCC5 PLXNB1 RUNX1T1 HIF1AN MCC TGFBR2 COL5A2 TGFB1 MARK2 RHOB TNS1 CANT1 LONP1 ITGB1 HIVEP3 SLC41A2 TET3 C2CD2 ANKIB1 SLC9D1 ZNF646 CHST1 DUSP1 WDR46 GNS CCND2 PRPF6 PLEC SPRYD3 ARHGEF12 RCN3 TMEM47 SORBS1 ITPKC COL15A1 NAB1 ACADVL DAAM2 KDM6A IRS2 BPTF TCOF1 OS9 COL1A1 UBE4B BAZ1B STAT6 ARHGAP31 CREB5 QKI TSC22D1 MAML1 SETBP1 HDAC7 INO80D PHLDB2 RAD54L2 PLXND1 MTCL2 RMND5A ARHGEF17 DDAH1 NFIX B4GALT1 KIAA0232 CD59 BICD1 NCBP3 ZNF521 ABL2 CRKL MFN2 DNMT1 CSGALNACT2 SMARCC1 TNRC6B ARID1B RAB11FIP5 NUCLEOLIN SLC24A1 SOD2 PTDSS1 SH3RF3 ATXN1 WIPI1 SAMD4A ZNF853 SH2B1 MSL2 ANKRD12 GRN RASSF4 KLF13 BAG6 TRIB1 FZD7 SMAD3 ITPRID2 PREX1 TASOR2 SMCHD1 ZNF777 ATP2A2 ANK2 ABCA1 THRA AFTPH ROCK1 YARS1 VOPP1 XYLT2 TRIP11 SAMD4B CDKN1B PURB ZNF707 DAZAP1 PPP1R10 PLEKHO1 GOLGA5 HIPK3 BLOC1S5 AP1G1 CALCOCO1 RNF19A C1orf198 GALNT10 ARHGAP23 RIPOR1 SYNE3 FYCO1 STAB1 PDIA6 PTAFR EPC2 ANTXR1 PI4KA GRB2 CD93 PLEKHM2 KLF6 DSE SMAD2 ITPRIPL2 IQCJ-SCHIP1 EEF2K TNRC6A COL8A1 FLYWCH1 IQCE PDGFRB EVC2 CARMIL1 SULF2 IFFO1 OAS3 SUN2 ITIH5 TRIOBP TEAD1 SRRM1 POM121C JPH2 NATD1 COL3A1 SQSTM1 ZBTB47 KDM3B RAB1B TRABD2B IQSEC1 SYNE2 BTAF1 FOXO3 DDX21 RRP12 ALMS1 ZBTB43 LRRC8A GNA12 SFPQ USP36 CNKSR3 SLC12A7 PPM1B DYNC1LI2 SYDE1 ZFHX3 MAP3K12 GPAT4 GGA1 HMCN1 FBXO31 CFLAR EWSR1 ADARB1 PBXIP1 EMILIN1 FOSB FKBP9 HNRNPU PTPN23 RBM28 WWTR1 SPECC1L RTL5 GALNT2 HNRNPA0 B4GALNT3 CERS6 LRRK1 LDLRAD2 SDF4 CSNK1G2 OTULIN EMG1 FAM171B SCHIP1 WIPF1 GUCY1A2 AQP1 RYR3 IGIP HIC1 PHLDB3 RRP1B BCL2L13 RUFY1 TRIP10 ZNF318 MAP4K5 B3GALT6 NEO1 BASP1 BDKRB2 DNM2 COL16A1 TAF6 CAVIN1 CALM3 MORC2 NLGN2 SAMD1 FMNL2 CTDP1 CDR2L NFATC4 CBLB KLF2 ZBED6 C11orf24 HMG20A RALGDS RABEP1 ATP2C1 DNMT3A C6orf89 GAS7 TLN1 COL12A1 BTG2 PTTG1IP NAIF1 AXIN1 HTT HAUS7 NOTCH3 SASH1 RREB1 SRSF11 NFIA OSBP TRABD DAB2IP FKBP8 IRAK1 ZNF512 RERE HP1BP3 BLTP2 TNS3 CTNNA1 THSD4 CDK11A NUCKS1 FARP1 ARHGEF40 NSRP1 ABHD2 GUCD1 TLK2 CUL9 RAB3GAP1 CLSTN2 SORBS3 BMP1 RANBP2 RUNX1 RNF40 LSG1 DGCR2 TTLL12 NUMBL RXRA SLC41A1 EIF4G1 ARHGEF7 DKK3 GTPBP1 FAM20B XRCC1 RABGAP1 PROSER1 NCK2 PDLIM5 IVNS1ABP EPN1 MINK1 DLG5 AAK1 TRAK2 TMF1 PNMA2 COL4A1 SMARCC2 COLGALT1 ANKRD50 LRRC32 COL6A2 ZNF564 DCUN1D3 DDX6 SCN1B TMEM115 SPRY4 TMTC1 EP400 ZNF629 LAMB2 BOD1L1 ANKRD40 NBPF10 PPAN C8orf82 TRIM44 RAP2C TCF25 NET1 ZFHX4 FBF1 ZHX2 VTI1A PACSIN2 EEIG2 ZNF638 ECE1 TLR4 PTX3 PXDN MYH3 PPP6R3 XPO6 GLS SLC39A14 ZNF219 IFT38 IL4R FKBP10 TSC22D3 CLPTM1L ALDH1B1 TTYH3 PRR12 PRMT2IP GRK2 SWAP70 COL5A3 PLEKHA4 MBD3 BAZ2A DHX16 IER2 TEP1 BCL2L2 CRAMP1 ANKRD52 TRAPPC10 ASPH MAP4 ILRUN SH3PXD2A FOXD1 MYCBP2 KATNIP SEC14L1 RIF1 LARP6 PPP2R3A GNAI2 CCN4 IL1R1 PRRX1 PAPPA SYNCRIP PLCG1 LMNB2 ARID4A PBX2 HNRNPR HAPSTR1 IRF2BP2 ARHGEF2 SRPK2 ZNF587 BRD4 NINL MAPK7 EPS8 RNF187 RAB11FIP1 NCOA2 EHD3 CRK ZBTB22 ATP1A1 PCNT HABP4 IGF2R PI4K2A FAM20C SUN1 SETX AKT1 ATF7IP AKT2 LTBP2 SENP6 ZC3H4 FOXC1 PLIN1 CTPS1 HIPK2 GLYR1 CEP164 ETV3 ZC3H11A KIF13B CCDC6 VCP DEPP1 ZDHHC5 PIKFYVE PTK2 COL6A1 CSF1 MTR SNX19 SEC23A TP53BP2 FSTL1 ARHGAP44 CKAP4 ITGB8 RSAD1 PCM1 ARID1A RPS6KC1 USP9X KCTD12 ANKRD17 NGFR NCOR1 BACE2 EEF1G ACTB KIAA0930 EFCAB14 LEP AP2A1 LRP5 THRB CHD2 PRELP MXD4 CIITA ITGA3 STAT1 PKN1 FLRT2 ARIH1 ZNF324 FKBP4 CTDSP2 TBL1XR1 SFRP1 MAPKAPK2 FGD5 RRBP1 SKIL RUSC1 PCSK5 PRSS23 CTTNBP2NL KCNK6 SRSF6 REXO1 DCAF6 SNX9 HLA-C RAPGEF1 PIEZO1 TANC2 UBN1 CHST3 UAP1 NPLOC4 FYN KHSRP ETV6 GMEB2 INHBA PDLIM3 NEK6 PRPF31 BCAR1 NSD1 PRDM4 FZD1 SAP30L PDE3B TP53INP2 KDM6B CDK12 YAP1 VWF FIBIN CUX1 ADAMTS2 ATF6B PCDH7 JMJD1C HK1 INSR ARHGEF11 TTLL5 RBMS2 LETM1 HOOK3 GLUL TPCN1 TNFRSF1B FLII HOOK2 SART1 MAP7D1 KMT2D FLNB GREM1 RBM17 SF3A1 APP CCDC88A PKD1 TNPO2 SH3BP5 RAB3GAP2 NRXN3 GRB10 TRANK1 SLC4A4 FTSJ3 IL6ST FOSL2 STON1-GTF2A1L RUBCN STK24 PPP6R1 KIF1B PML AP3D1 TJP1 SRGAP2 PRDM2 RBM12B IMP3 SLC7A5 ARHGAP35 FMN1 PAFAH1B1 PHKB ATXN7 PAXBP1 VEGFA ARID4B NBR1 HECTD3 KHDC4 SHROOM3 ATRX ZNF609 CDV3 ZNF512B BHLHE40 VPS13B PARP1 NASP NIBAN1 ARRB1 MMP14 SPRED2 ZMYM2 DPYSL2 CORO1C SUSD5 MPDZ RAB35 SH3BGRL2 STEAP4 DGKD WDR59 MRTFB ARSJ FRY LSP1 CBX5 MLYCD TMEM268 THRAP3 UACA MLLT6 SNTB2 ASB1 DCHS1 NEDD9 ZNF652 MYO1C URGCP BCL2 ANKRD11 CEP170B PRG4 SPEN PDIA4 ITSN1 NBPF9 SRGAP1 FMNL3 FLNA FADS2 SNTA1 TMEM130 PDE8A DPH1 RFTN1 EIF5 PDGFRA NOC2L TSPOAP1 FBLIM1 TBC1D16 TCHP PER1 MAZ STK10 ABCF1 PFKFB3 CAMTA2 BNC2 SOCS7 ESYT2 CAST OSBPL8 TAF1 ODF2 DPP9 SYNM UPF3A FHOD3 ZNF532 ACACB ITGA7 ZNF106 PDK3 PPP1R12C VPS51 EVL SENP2 WAC PUM1 NAV2 AFAP1L2 DIXDC1 UBAP2L CACNA1C ZNF598 TMCC1 DEPTOR IL10RA ADAMTS4 MTCH1 PLA2R1 ZSCAN18 RPS6KB1 WASF3 TBC1D2B DCAF8 EEF2 SH3GL1 FBLN5 TRIM47 C1R PCF11 BAG3 ITGA5 NFKBIZ CYP2A6 GEM NES INPP5A TXLNA TRPC4AP MTDH LASP1 ZMIZ2 PAM ZNF496 EGR1 NBEAL1 ANXA6 TCF4 ALPK3 LMO7 ADAMTSL4 ATXN1L CLMN DDX39B DCTN1 GTF2A1 TSC22D4 ZFP36L2 PARP9 LEMD3 UBXN6 NOP2 CTIF TIMP3 MYO18A LRP10 ZC3H7B SUPT16H FMOD FOXK2 TJP2 GAB1 HSPA1A RHBDF1 PRDM16 TSPYL2 RCAN1 YWHAH DDR2 ARHGDIA PTPN11 TGOLN2 RMND5B TMEM259 HERC1 A2M TMEM248 HELZ2 ZNF462 ITGAV TRAK1 FSTL3 ILK SCAF8 MED13L PDE4A PABPN1 ZBTB1 PIK3R1 WDFY3 HOMER1 ZACN PPP1R15A RNF168 COL4A5 MEGF8
Column: Table_2.xlsx-sheet1-Gene
Caption: The outcome of functional enrichment and pathway analysis of co-expressed genes was presented in **Supplementary Material 2**  The AAA-specific YTHDF3-binding mRNAs identified by RIP-Seq  Click here for additional data file

Genes (600): RAPGEF6 STAT3 FOS GNB1 COL4A2 AGO1 HLA-E BCL2 GLE1 VPS39 CSNK1G2 PABPC4 TCP1 WDR26 DUSP1 EIF4G3 ARHGAP21 BRD2 TRRAP TSC22D1 EPAS1 TTYH3 EIF3J MKRN1 TRIP10 GGA1 RNF19A NGRN RABEP1 ARHGEF1 TRIM56 WAC TACC1 ARHGAP23 EHD1 VPS4A XPC CBX7 FOXK1 GAB2 CLEC16A RBM5 SULF1 CTSB SAP30L KANSL3 A2M HERC1 FOXO3 CBX4 TRANK1 HABP4 AKT1 COL1A2 EWSR1 ACIN1 MSRB3 HSPA1B COL6A2 TBC1D10B SHC1 ADAM19 SPRYD3 AP2M1 IRF1 PDGFRB RCC2 PFKFB3 FBLN5 EEF2 HNRNPA0 COL5A1 FCHSD2 GTF3C1 SRSF1 BAZ1A UBQLN2 ANKS1A PAK2 FNBP1 ARGLU1 PRPF3 RND3 PPARD RALGDS SON GAS7 PCNX1 ACTB NFKBIZ INF2 MAPKAPK2 CAPN15 MAP4K5 MED29 DPYSL2 BMS1 GNPTAB TIMP3 WDR33 EXOSC3 CD59 DDAH1 CCDC6 DDX24 RMND5B CCND2 ALDOA EIF5B BGN IRF8 FTSJ3 ACO1 ARHGDIA IGFBP4 FSTL3 PARP1 CTSD HCFC1 ARID5B PRPF31 MGAT1 MFN2 MAP3K5 PTK2 CDKN1B INPP5A CHSY1 MTURN ILF3 UBP1 LRP1 HEG1 SH3PXD2A PHF12 GAK GNAI2 MAP3K11 TPD52L2 PRPF8 STAG1 LAMB1 SGSM2 FSTL1 SUPT5H EMG1 STK24 GRK5 SETD2 EIF3B DSE HK1 STK10 OGDH JUNB C1S ENG MYH9 AATF LAMC1 TRAK2 RRBP1 TGFBR2 MFAP4 CTTN ANTXR1 CANX AHNAK NONO FLNA IFFO1 BRPF3 XRCC1 TRAK1 TMX4 KLF13 PTPN1 CRK EPB41L2 TNPO2 COL6A3 PTPRM TLK2 AKAP13 CASC3 CYBRD1 MAFB GSK3B PCF11 NFATC2IP USP5 HNRNPAB SEC24C ACTG1 TPR SKP1 MLLT6 COPA SSH2 TUFM SORT1 CTBP1 GADD45B TGFBI CTDSP2 ITPK1 SYNCRIP HNRNPM RBM33 ROCK2 POLDIP3 THBS1 COL3A1 MTOR CKAP4 CAST SH3GL1 SPIRE1 ATP1A1 PPP6R3 TSC22D3 FAM120A AFTPH SCARB2 MSN ARRB1 DDX51 KLF4 UBR4 BAZ1B KTN1 PPP6R1 SUN2 BCL6 CALD1 BAG6 CANT1 TNFRSF10B CDC37 AQP1 DCAF6 HLA-B NIPBL TCF20 DPYSL3 KIF1B MTDH IRS2 IQGAP1 EIF4EBP2 APPL1 SKIC3 GSE1 RHOB IFT38 CDC42EP4 AP1G1 WDR6 ARCN1 BCLAF1 GRIPAP1 MAP3K3 ITGB1 ACADVL MACF1 ANKRD12 SH3GLB1 TCF4 MICAL1 SWAP70 RPS6KA2 CCDC3 TNFRSF1B SIN3A TJP2 PALLD XRCC6 SRSF6 RAPGEF1 DAZAP1 ARHGAP30 SOCS3 RBMS1 NOP2 FMOD COMP PI4KA PPP4R3A MATR3 SRF ATF3 PRKAR1A TRIM28 IVNS1ABP C1RL LRRFIP1 EDC4 JUND POGK ITGA5 ITGAV LASP1 COL4A1 STAU1 IL4R KIDINS220 KLF9 MXD4 GNPTG STRN4 IDS VOPP1 OS9 CRAMP1 SFSWAP CTNNB1 TSPYL1 POLR2A NOTCH1 ARFGAP2 SUN1 JMJD1C EGR1 DNAJB6 GPI ITIH5 KMT2B BAG3 ILK HIF1AN NUCB1 PLIN3 SQSTM1 MLEC SRPRA PLOD1 YTHDF3 ITPR1 MYC CPE SNX1 PARP9 F13A1 FAM20B NKTR GNS CFLAR SF3B1 HNRNPR PTEN ANTXR2 GAS6 HMOX1 PCSK7 INPPL1 BHLHE40 POMGNT1 ETV6 RUFY1 EEF1G DCAF7 CCND1 MCL1 TNK2 TRIB1 AKAP17A AFF1 HNRNPA1 ATXN1L RARS2 ASXL1 TGM2 CUL4A SNX33 P4HB ARHGEF2 AP3D1 ALKBH5 AXL KLF2 GPD1L IRAK1 JUN SMARCA2 MBTPS1 RPL3 TRIM22 SOD2 TP53BP2 NFKB1 COLGALT1 LMNA UNC45A KIF13B MAN2B2 FKBP4 DYNC1LI2 TRPC4AP PIP5K1C NDEL1 RNF40 KLF6 B4GALT5 CIC CCAR2 SAFB SMG1 OSBP DNAJC10 DYNC2H1 PAM IGFBP5 VCP FLOT2 IL6ST WDR59 WBP11 KDM3B EIF4B RPS6KB1 KIF3B RBM25 STK4 FLII SPARC ATP8B2 FZD1 ATXN1 FBXO21 ADAR EIF4H CSNK1E TCF25 GSDMD HLA-C FLNB RAB11FIP1 XPO6 SDF4 OSBPL8 INO80 ABCA1 TPM3 PLCG1 C1R PIEZO1 SLC23A2 SMOC2 PAFAH1B1 TFE3 CLSTN1 SAMD4B CD44 BTG2 VIM APP SPRED1 PCM1 TNC GRN SORBS3 EP400 DDRGK1 USP34 DDX21 MRFAP1 SCD PACS1 GNA12 CNOT1 L3MBTL2 KCTD12 OAS3 ANO6 IARS2 EIF5 PAF1 HSPA4 SFPQ GSPT1 MAPK8IP3 ENO1 TNIP1 LAMA5 ITPKB STAT6 SRSF4 RAB35 NDRG1 WASF2 SF3B3 TOR1AIP1 RASA1 FYN SMARCC2 RIC8A CKAP5 LARP1 HADHA WNK1 PKM SAFB2 IGF2R IER5 UBE2H VWF FBLN1 NUCLEOLIN GOLGA3 EPN1 MAT2A SDHC HSP90AB1 MXD1 CORO1C MIER1 GLG1 GTPBP4 SKIC2 FAM53C NEO1 ETS1 MEF2D GCN1 DNMT1 DICER1 TLN1 CTNNA1 LONP1 CREBBP KDM3A RAI14 SCAF4 DENND5A STAT1 EXT1 JADE2 DYNC1H1 EVL TUBB4B CD163 APLP2 NCOA3 IL10RA SETD1A DUSP5 CRKL EHD2 CENPB PSME4 ATP2A2 CALM3 GOLGB1 DHX9 COL6A1 ABCF1 CBLB STAMBP FBXO34 DHX16 BCL2L2 APEH SUPT16H PPP2R5C NCOA4 DVL3 EZR UBN1 CSNK1D DNAJC13 SRRT NFIB BRD9 CAB39 STK40 LTBP3 ACTN1 SRRM2 ITGB5 USP9X TRIM26 SF3B2 USP7 HDGF ITSN1 SSRP1 BASP1 NUMA1 DCTN4 CD93 UBE3C VCL B4GALT1 BAP1 TIMP2 LMCD1 NFE2L1 FOSB TNS3 TRIP12
Column: Table_3.xlsx-PPI_Network-node_name
Caption: of YTHDF3 indicated an ideal ythdf3 knockdown efficiency (FC = 0.199, P < 0.0001, **Supplementary Material 3**)  Node proteins in the PPI network  Click here for additional data file

Paper: PMC9127271
